Paper: PMC5722201 (part 8 of 14)
Source: Rummagene, which extracts columns of genes from supplementary tables. Genes are given as human symbols even where the study used another organism, and not in the table's order.

Column: NIHMS74480-supplement-Supplementary_Dataset_2.xlsx-S1_Gene_signatures_List-Unnamed_257; NIHMS74480-supplement-Supplementary_Dataset_3.xlsx-S1_Gene_sets_full_List-Unnamed_257
Caption: lines and their corresponding parental tissues against 159 published cancer gene-sets (Fig. 3d and **Supplementary Datasets 2**)
Genes (15): ACAA2, ACAD11, ACOX2, ALDH9A1, CSRP2, DENND3, FGF1, GHR, HAUS5, KIF15, NANS, PLEK2, PMS1, SHARPIN, UPF3A

Column: NIHMS74480-supplement-Supplementary_Dataset_2.xlsx-S1_Gene_signatures_List-Unnamed_258; NIHMS74480-supplement-Supplementary_Dataset_3.xlsx-S1_Gene_sets_full_List-Unnamed_258
Caption: lines and their corresponding parental tissues against 159 published cancer gene-sets (Fig. 3d and **Supplementary Datasets 2**)
Genes (15): ACOX1, ACOX3, ADAMDEC1, ALDH18A1, ARHGAP6, DGUOK, DHRS1, ENO1, FGGY, JKAMP, MACO1, PECAM1, PLBD1, PLPP3, TRIP13

Column: NIHMS74480-supplement-Supplementary_Dataset_2.xlsx-S1_Gene_signatures_List-Unnamed_259; NIHMS74480-supplement-Supplementary_Dataset_3.xlsx-S1_Gene_sets_full_List-Unnamed_259
Caption: lines and their corresponding parental tissues against 159 published cancer gene-sets (Fig. 3d and **Supplementary Datasets 2**)
Genes (15): ABCG2, ACTR6, ALDH6A1, CRP, CYP2J2, GAPVD1, IL13RA1, IL6ST, MTHFD2, NINJ1, PMPCA, PTK2, RPL8, UBE2N, YBX3

Column: NIHMS74480-supplement-Supplementary_Dataset_2.xlsx-S1_Gene_signatures_List-Unnamed_260; NIHMS74480-supplement-Supplementary_Dataset_3.xlsx-S1_Gene_sets_full_List-Unnamed_260
Caption: lines and their corresponding parental tissues against 159 published cancer gene-sets (Fig. 3d and **Supplementary Datasets 2**)
Genes (14): ACP1, LPCAT2, MYLK, NELFE, NHSL3, NUSAP1, OLFM1, PRIM2, SH2B3, SLC23A1, SLC46A3, TBC1D8, XPO5, ZNF148

Column: NIHMS74480-supplement-Supplementary_Dataset_2.xlsx-S1_Gene_signatures_List-Unnamed_261; NIHMS74480-supplement-Supplementary_Dataset_3.xlsx-S1_Gene_sets_full_List-Unnamed_261
Caption: lines and their corresponding parental tissues against 159 published cancer gene-sets (Fig. 3d and **Supplementary Datasets 2**)
Genes (15): AQP7, BASP1, E2F2, EIF5B, FAT1, HBG2, HSD17B6, ICAM1, IFNAR1, NDUFA9, NDUFB9, RXRA, SARAF, SCIN, TMED7

Column: NIHMS74480-supplement-Supplementary_Dataset_2.xlsx-S1_Gene_signatures_List-Unnamed_262; NIHMS74480-supplement-Supplementary_Dataset_3.xlsx-S1_Gene_sets_full_List-Unnamed_262
Caption: lines and their corresponding parental tissues against 159 published cancer gene-sets (Fig. 3d and **Supplementary Datasets 2**)
Genes (15): ARHGEF5, ATP1B1, CAT, CDC6, CHD8, GDPD3, GLYR1, HECW2, MRPL12, MYOM2, PCBP2, PTS, RBP7, RHOBTB3, SRD5A1

Column: NIHMS74480-supplement-Supplementary_Dataset_2.xlsx-S1_Gene_signatures_List-Unnamed_263; NIHMS74480-supplement-Supplementary_Dataset_3.xlsx-S1_Gene_sets_full_List-Unnamed_263
Caption: lines and their corresponding parental tissues against 159 published cancer gene-sets (Fig. 3d and **Supplementary Datasets 2**)
Genes (15): CCDC141, CTNNBL1, DHRS7, EFNB2, GNPDA1, HMMR, HOXA5, HP, KLKB1, OR2L13, PGRMC1, PRPF3, SFPQ, STMN1, VPS37B

Column: NIHMS74480-supplement-Supplementary_Dataset_2.xlsx-S1_Gene_signatures_List-Unnamed_264; NIHMS74480-supplement-Supplementary_Dataset_3.xlsx-S1_Gene_sets_full_List-Unnamed_264
Caption: lines and their corresponding parental tissues against 159 published cancer gene-sets (Fig. 3d and **Supplementary Datasets 2**)
Genes (14): ARHGAP10, CBX3, CRYZ, DNASE1L3, DNMT3L, FABP5, GPX7, GSTP1, NNMT, PSMB5, RCBTB2, SERTAD2, VMA12, ZBTB48

Column: NIHMS74480-supplement-Supplementary_Dataset_2.xlsx-S1_Gene_signatures_List-Unnamed_265; NIHMS74480-supplement-Supplementary_Dataset_3.xlsx-S1_Gene_sets_full_List-Unnamed_265
Caption: lines and their corresponding parental tissues against 159 published cancer gene-sets (Fig. 3d and **Supplementary Datasets 2**)
Genes (14): DDX42, DNMT3A, FERMT2, MARCO, NOP10, PON3, PRIM1, PRKD1, RCC2, SMARCA4, STAB2, TPCN2, WDR13, ZBED1

Column: NIHMS74480-supplement-Supplementary_Dataset_2.xlsx-S1_Gene_signatures_List-Unnamed_266; NIHMS74480-supplement-Supplementary_Dataset_3.xlsx-S1_Gene_sets_full_List-Unnamed_266
Caption: lines and their corresponding parental tissues against 159 published cancer gene-sets (Fig. 3d and **Supplementary Datasets 2**)
Genes (14): ABHD14B, ACADM, CA2, CDH12, CITED2, FAM131B, FOSB, GMFB, GPS2, LSM2, LTA4H, TIMCC, TNFRSF1B, ZMYND19

Column: NIHMS74480-supplement-Supplementary_Dataset_2.xlsx-S1_Gene_signatures_List-Unnamed_267; NIHMS74480-supplement-Supplementary_Dataset_3.xlsx-S1_Gene_sets_full_List-Unnamed_267
Caption: lines and their corresponding parental tissues against 159 published cancer gene-sets (Fig. 3d and **Supplementary Datasets 2**)
Genes (13): ASTN1, B4GALT3, CERS6, DARS1, FBP1, IK, JPT1, KLKB1, ODF1, PSMB4, RNF20, TRIP6, XPO1

Column: NIHMS74480-supplement-Supplementary_Dataset_2.xlsx-S1_Gene_signatures_List-Unnamed_268; NIHMS74480-supplement-Supplementary_Dataset_3.xlsx-S1_Gene_sets_full_List-Unnamed_268
Caption: lines and their corresponding parental tissues against 159 published cancer gene-sets (Fig. 3d and **Supplementary Datasets 2**)
Genes (14): ADAT3, ASL, CYB5B, ELMOD1, IL6R, MATN2, NASP, NQO2, NUP205, PDCD5, SGPL1, SRSF6, VPS50, WDR72

Column: NIHMS74480-supplement-Supplementary_Dataset_2.xlsx-S1_Gene_signatures_List-Unnamed_269; NIHMS74480-supplement-Supplementary_Dataset_3.xlsx-S1_Gene_sets_full_List-Unnamed_269
Caption: lines and their corresponding parental tissues against 159 published cancer gene-sets (Fig. 3d and **Supplementary Datasets 2**)
Genes (13): BCKDK, CYP1A2, DCDC1, DHTKD1, DNAJB2, E2F8, FNDC9, GOT2, MRPL58, NAE1, POSTN, RMI2, SSB

Column: NIHMS74480-supplement-Supplementary_Dataset_2.xlsx-S1_Gene_signatures_List-Unnamed_270; NIHMS74480-supplement-Supplementary_Dataset_3.xlsx-S1_Gene_sets_full_List-Unnamed_270
Caption: lines and their corresponding parental tissues against 159 published cancer gene-sets (Fig. 3d and **Supplementary Datasets 2**)
Genes (12): CHEK2, CNOT6L, COPS4, HERC5, HOXA3, KIAA2013, MYL6B, NCBP2, NHERF1, RPL22, SPIRE1, TRIB1

Column: NIHMS74480-supplement-Supplementary_Dataset_2.xlsx-S1_Gene_signatures_List-Unnamed_271; NIHMS74480-supplement-Supplementary_Dataset_3.xlsx-S1_Gene_sets_full_List-Unnamed_271
Caption: lines and their corresponding parental tissues against 159 published cancer gene-sets (Fig. 3d and **Supplementary Datasets 2**)
Genes (12): BTF3, FABP6, FAM20B, FOS, KDM1A, LECT2, MAF, MAGED1, MRPL9, RBP1, UBAP1, UGT2B7

Column: NIHMS74480-supplement-Supplementary_Dataset_2.xlsx-S1_Gene_signatures_List-Unnamed_272; NIHMS74480-supplement-Supplementary_Dataset_3.xlsx-S1_Gene_sets_full_List-Unnamed_272
Caption: lines and their corresponding parental tissues against 159 published cancer gene-sets (Fig. 3d and **Supplementary Datasets 2**)
Genes (12): BOK, CACNB2, CDK5, CFAP410, DNAJC4, DPP4, FOXC1, GART, OGT, POGK, SNAPC4, TPM1

Column: NIHMS74480-supplement-Supplementary_Dataset_2.xlsx-S1_Gene_signatures_List-Unnamed_273; NIHMS74480-supplement-Supplementary_Dataset_3.xlsx-S1_Gene_sets_full_List-Unnamed_273
Caption: lines and their corresponding parental tissues against 159 published cancer gene-sets (Fig. 3d and **Supplementary Datasets 2**)
Genes (11): C6orf136, CYTIP, EFNB2, FASTKD1, HSPA1B, NPRL2, POLR3C, RAB33B, SMC4, TBL1X, TRIP4

Column: NIHMS74480-supplement-Supplementary_Dataset_2.xlsx-S1_Gene_signatures_List-Unnamed_274; NIHMS74480-supplement-Supplementary_Dataset_3.xlsx-S1_Gene_sets_full_List-Unnamed_274
Caption: lines and their corresponding parental tissues against 159 published cancer gene-sets (Fig. 3d and **Supplementary Datasets 2**)
Genes (11): ATF7IP, CEBPB, EIF3H, EIF4B, HAAO, KDELR3, PPARGC1A, PSMF1, RPA3, RPL22, SYCP2L

Column: NIHMS74480-supplement-Supplementary_Dataset_2.xlsx-S1_Gene_signatures_List-Unnamed_275; NIHMS74480-supplement-Supplementary_Dataset_3.xlsx-S1_Gene_sets_full_List-Unnamed_275
Caption: lines and their corresponding parental tissues against 159 published cancer gene-sets (Fig. 3d and **Supplementary Datasets 2**)
Genes (12): ALDH2, CCND2, CLPTM1, F10, GAGE1, HACD3, METAP1, MSH6, NRDE2, RSRC1, SPON1, TMEM243

Column: NIHMS74480-supplement-Supplementary_Dataset_2.xlsx-S1_Gene_signatures_List-Unnamed_276; NIHMS74480-supplement-Supplementary_Dataset_3.xlsx-S1_Gene_sets_full_List-Unnamed_276
Caption: lines and their corresponding parental tissues against 159 published cancer gene-sets (Fig. 3d and **Supplementary Datasets 2**)
Genes (12): AGT, BLVRA, CDH2, GCG, KANK4, KIF11, MCM9, NAB2, PHB1, RFK, SLC36A1, SREBF2

Column: NIHMS74480-supplement-Supplementary_Dataset_2.xlsx-S1_Gene_signatures_List-Unnamed_277; NIHMS74480-supplement-Supplementary_Dataset_3.xlsx-S1_Gene_sets_full_List-Unnamed_277
Caption: lines and their corresponding parental tissues against 159 published cancer gene-sets (Fig. 3d and **Supplementary Datasets 2**)
Genes (11): CDKN1C, CNOT11, CROT, DEFB129, EIF4A1, FHOD3, KCTD3, NEK2, NUP205, RHOQ, RPSA

Column: NIHMS74480-supplement-Supplementary_Dataset_2.xlsx-S1_Gene_signatures_List-Unnamed_278; NIHMS74480-supplement-Supplementary_Dataset_3.xlsx-S1_Gene_sets_full_List-Unnamed_278
Caption: lines and their corresponding parental tissues against 159 published cancer gene-sets (Fig. 3d and **Supplementary Datasets 2**)
Genes (11): ADCYAP1R1, DIAPH1, DOCK10, METTL3, PSMD10, RILPL1, RPS23, SLC2A2, SLC39A4, STEAP4, TUBGCP2

Column: NIHMS74480-supplement-Supplementary_Dataset_2.xlsx-S1_Gene_signatures_List-Unnamed_279; NIHMS74480-supplement-Supplementary_Dataset_3.xlsx-S1_Gene_sets_full_List-Unnamed_279
Caption: lines and their corresponding parental tissues against 159 published cancer gene-sets (Fig. 3d and **Supplementary Datasets 2**)
Genes (11): DSC3, FOXQ1, GMDS, MCM7, MECOM, TAF1D, TSEN54, TSPAN14, VPS37B, VPS9D1, ZNF239

Column: NIHMS74480-supplement-Supplementary_Dataset_2.xlsx-S1_Gene_signatures_List-Unnamed_280; NIHMS74480-supplement-Supplementary_Dataset_3.xlsx-S1_Gene_sets_full_List-Unnamed_280
Caption: lines and their corresponding parental tissues against 159 published cancer gene-sets (Fig. 3d and **Supplementary Datasets 2**)
Genes (11): BAG6, BDNF, DUSP29, FURIN, GEMIN2, GMPS, NDFIP2, OR2T27, PLP2, PSMB4, PTK2

Column: NIHMS74480-supplement-Supplementary_Dataset_2.xlsx-S1_Gene_signatures_List-Unnamed_281; NIHMS74480-supplement-Supplementary_Dataset_3.xlsx-S1_Gene_sets_full_List-Unnamed_281
Caption: lines and their corresponding parental tissues against 159 published cancer gene-sets (Fig. 3d and **Supplementary Datasets 2**)
Genes (11): CCDC93, DDX46, DEFB106A, DYNC1H1, EVL, HTRA1, MEP1A, NT5DC2, OR2T35, PNN, SLC44A1

Column: NIHMS74480-supplement-Supplementary_Dataset_2.xlsx-S1_Gene_signatures_List-Unnamed_282; NIHMS74480-supplement-Supplementary_Dataset_3.xlsx-S1_Gene_sets_full_List-Unnamed_282
Caption: lines and their corresponding parental tissues against 159 published cancer gene-sets (Fig. 3d and **Supplementary Datasets 2**)
Genes (11): CCDC28A, CRB1, EML2, MRPL52, MRPS2, NDUFB8, RAP2A, SELENOI, THOC3, TIGD5, TPX2

Column: NIHMS74480-supplement-Supplementary_Dataset_2.xlsx-S1_Gene_signatures_List-Unnamed_283; NIHMS74480-supplement-Supplementary_Dataset_3.xlsx-S1_Gene_sets_full_List-Unnamed_283
Caption: lines and their corresponding parental tissues against 159 published cancer gene-sets (Fig. 3d and **Supplementary Datasets 2**)
Genes (11): APRT, C3orf52, F2R, GLRX5, KDELR3, MXD4, PAPSS1, PEX19, PLXNB2, RPP40, WBP2

Column: NIHMS74480-supplement-Supplementary_Dataset_2.xlsx-S1_Gene_signatures_List-Unnamed_284; NIHMS74480-supplement-Supplementary_Dataset_3.xlsx-S1_Gene_sets_full_List-Unnamed_284
Caption: lines and their corresponding parental tissues against 159 published cancer gene-sets (Fig. 3d and **Supplementary Datasets 2**)
Genes (10): APLNR, DEFB108B, DUSP8, ELOVL6, HPR, NUTM1, RPL19, TK1, ZCCHC17, ZNF146

Column: NIHMS74480-supplement-Supplementary_Dataset_2.xlsx-S1_Gene_signatures_List-Unnamed_285; NIHMS74480-supplement-Supplementary_Dataset_3.xlsx-S1_Gene_sets_full_List-Unnamed_285
Caption: lines and their corresponding parental tissues against 159 published cancer gene-sets (Fig. 3d and **Supplementary Datasets 2**)
Genes (11): DYNLL1, ITIH5, NR4A2, PANK3, PDIA4, PUS7L, SDC4, SERPINB1, SMC2, SPMIP5, TMEM86B

Column: NIHMS74480-supplement-Supplementary_Dataset_2.xlsx-S1_Gene_signatures_List-Unnamed_286; NIHMS74480-supplement-Supplementary_Dataset_3.xlsx-S1_Gene_sets_full_List-Unnamed_286
Caption: lines and their corresponding parental tissues against 159 published cancer gene-sets (Fig. 3d and **Supplementary Datasets 2**)
Genes (11): APOA4, CR1L, DLGAP5, F12, FAM219B, GABARAPL1, GNPTG, GRIK2, UBE2G1, UBXN8, VIM

Column: NIHMS74480-supplement-Supplementary_Dataset_2.xlsx-S1_Gene_signatures_List-Unnamed_287; NIHMS74480-supplement-Supplementary_Dataset_3.xlsx-S1_Gene_sets_full_List-Unnamed_287
Caption: lines and their corresponding parental tissues against 159 published cancer gene-sets (Fig. 3d and **Supplementary Datasets 2**)
Genes (11): C1orf115, CBS, CDC25B, DCLK3, DLC1, EIF2S3, EPHA7, KIF14, OARD1, ROCK2, ZFAND5

Column: NIHMS74480-supplement-Supplementary_Dataset_2.xlsx-S1_Gene_signatures_List-Unnamed_288; NIHMS74480-supplement-Supplementary_Dataset_3.xlsx-S1_Gene_sets_full_List-Unnamed_288
Caption: lines and their corresponding parental tissues against 159 published cancer gene-sets (Fig. 3d and **Supplementary Datasets 2**)
Genes (11): ARHGDIB, CSTF2, EPS8L1, H2AC18, IGFBP7, NPM3, NUCKS1, PTEN, STAP2, TGDS, WDHD1

Column: NIHMS74480-supplement-Supplementary_Dataset_2.xlsx-S1_Gene_signatures_List-Unnamed_289; NIHMS74480-supplement-Supplementary_Dataset_3.xlsx-S1_Gene_sets_full_List-Unnamed_289
Caption: lines and their corresponding parental tissues against 159 published cancer gene-sets (Fig. 3d and **Supplementary Datasets 2**)
Genes (11): C1QTNF1, CTNNA1, DYNC2H1, EPB41L3, GMFB, NEDD4L, PMPCA, RBBP7, RHOU, SEC61G, TUBB4B

Column: NIHMS74480-supplement-Supplementary_Dataset_2.xlsx-S1_Gene_signatures_List-Unnamed_290; NIHMS74480-supplement-Supplementary_Dataset_3.xlsx-S1_Gene_sets_full_List-Unnamed_290
Caption: lines and their corresponding parental tissues against 159 published cancer gene-sets (Fig. 3d and **Supplementary Datasets 2**)
Genes (11): CLEC12A, DARS2, FGFR4, GBP7, ITSN1, KHDRBS1, OLA1, PHACTR4, PLS3, SPP2, STARD4

Column: NIHMS74480-supplement-Supplementary_Dataset_2.xlsx-S1_Gene_signatures_List-Unnamed_291; NIHMS74480-supplement-Supplementary_Dataset_3.xlsx-S1_Gene_sets_full_List-Unnamed_291
Caption: lines and their corresponding parental tissues against 159 published cancer gene-sets (Fig. 3d and **Supplementary Datasets 2**)
Genes (11): COX6A1, INSIG2, KATNIP, KMT5A, MICU1, NCAM1, POU6F2, PPP2R2A, RELN, TGIF2, TMEM237

Column: NIHMS74480-supplement-Supplementary_Dataset_2.xlsx-S1_Gene_signatures_List-Unnamed_292; NIHMS74480-supplement-Supplementary_Dataset_3.xlsx-S1_Gene_sets_full_List-Unnamed_292
Caption: lines and their corresponding parental tissues against 159 published cancer gene-sets (Fig. 3d and **Supplementary Datasets 2**)
Genes (11): ACOX2, CCDC107, COX5B, GART, NMT1, NUCB1, PREPL, SENP6, TRMT10B, UBE2G2, XPO1

Column: NIHMS74480-supplement-Supplementary_Dataset_2.xlsx-S1_Gene_signatures_List-Unnamed_293; NIHMS74480-supplement-Supplementary_Dataset_3.xlsx-S1_Gene_sets_full_List-Unnamed_293
Caption: lines and their corresponding parental tissues against 159 published cancer gene-sets (Fig. 3d and **Supplementary Datasets 2**)
Genes (11): CDCA3, INCENP, NUDT1, NUP85, PBX3, PRR13, RAC2, SLC6A6, USP1, USP51, ZDHHC5

Column: NIHMS74480-supplement-Supplementary_Dataset_2.xlsx-S1_Gene_signatures_List-Unnamed_294; NIHMS74480-supplement-Supplementary_Dataset_3.xlsx-S1_Gene_sets_full_List-Unnamed_294
Caption: lines and their corresponding parental tissues against 159 published cancer gene-sets (Fig. 3d and **Supplementary Datasets 2**)
Genes (11): FST, FZD1, KL, MCM4, MRPS17, NOTCH3, NR1H2, POLR2C, SLC3A1, STC1, TPD52L1

Column: NIHMS74480-supplement-Supplementary_Dataset_2.xlsx-S1_Gene_signatures_List-Unnamed_295; NIHMS74480-supplement-Supplementary_Dataset_3.xlsx-S1_Gene_sets_full_List-Unnamed_295
Caption: lines and their corresponding parental tissues against 159 published cancer gene-sets (Fig. 3d and **Supplementary Datasets 2**)
Genes (11): AKT3, ANKRD49, CBX2, DENND11, EBI3, MANF, ORC1, RBPJL, RPL18A, VPS35, ZNHIT1

Column: NIHMS74480-supplement-Supplementary_Dataset_2.xlsx-S1_Gene_signatures_List-Unnamed_296; NIHMS74480-supplement-Supplementary_Dataset_3.xlsx-S1_Gene_sets_full_List-Unnamed_296
Caption: lines and their corresponding parental tissues against 159 published cancer gene-sets (Fig. 3d and **Supplementary Datasets 2**)
Genes (11): GMNN, GRIA3, LRRC59, MRGPRX4, PPARGC1A, RAB5A, SCN11A, SFXN2, SLC35F5, SPPL2A, VARS1

Column: NIHMS74480-supplement-Supplementary_Dataset_2.xlsx-S1_Gene_signatures_List-Unnamed_297; NIHMS74480-supplement-Supplementary_Dataset_3.xlsx-S1_Gene_sets_full_List-Unnamed_297
Caption: lines and their corresponding parental tissues against 159 published cancer gene-sets (Fig. 3d and **Supplementary Datasets 2**)
Genes (10): ACLY, EEF2K, FZD2, HLA-E, IGSF1, PINK1, SKIC8, TIMM13, TMEM33, TST

Column: NIHMS74480-supplement-Supplementary_Dataset_2.xlsx-S1_Gene_signatures_List-Unnamed_298; NIHMS74480-supplement-Supplementary_Dataset_3.xlsx-S1_Gene_sets_full_List-Unnamed_298
Caption: lines and their corresponding parental tissues against 159 published cancer gene-sets (Fig. 3d and **Supplementary Datasets 2**)
Genes (10): ADAMDEC1, COL1A2, DCUN1D1, EEF1E1, EZH2, FUCA1, GJA1, HGS, MAP1S, TEF

Column: NIHMS74480-supplement-Supplementary_Dataset_2.xlsx-S1_Gene_signatures_List-Unnamed_299; NIHMS74480-supplement-Supplementary_Dataset_3.xlsx-S1_Gene_sets_full_List-Unnamed_299
Caption: lines and their corresponding parental tissues against 159 published cancer gene-sets (Fig. 3d and **Supplementary Datasets 2**)
Genes (10): ABLIM3, ARHGAP6, CD109, EDA2R, HSD17B8, MPND, PCMT1, PHF20L1, STIP1, TMEM97

Column: NIHMS74480-supplement-Supplementary_Dataset_2.xlsx-S1_Gene_signatures_List-Unnamed_300; NIHMS74480-supplement-Supplementary_Dataset_3.xlsx-S1_Gene_sets_full_List-Unnamed_300
Caption: lines and their corresponding parental tissues against 159 published cancer gene-sets (Fig. 3d and **Supplementary Datasets 2**)
Genes (10): CLCA1, DOK4, HSPA9, KDM5B, MAP1B, NOL7, POGK, SAC3D1, SLC22A1, SLC8A1

Column: NIHMS74480-supplement-Supplementary_Dataset_2.xlsx-S1_Gene_signatures_List-Unnamed_301; NIHMS74480-supplement-Supplementary_Dataset_3.xlsx-S1_Gene_sets_full_List-Unnamed_301
Caption: lines and their corresponding parental tissues against 159 published cancer gene-sets (Fig. 3d and **Supplementary Datasets 2**)
Genes (10): ATG101, BHLHE40, CIAPIN1, ENPP2, F8A1, HEMGN, POP7, REEP3, UQCRC2, WIPI1

Column: NIHMS74480-supplement-Supplementary_Dataset_2.xlsx-S1_Gene_signatures_List-Unnamed_302; NIHMS74480-supplement-Supplementary_Dataset_3.xlsx-S1_Gene_sets_full_List-Unnamed_302
Caption: lines and their corresponding parental tissues against 159 published cancer gene-sets (Fig. 3d and **Supplementary Datasets 2**)
Genes (10): ABHD6, APOB, ATP11C, CCT2, DNAJB1, IGFLR1, IL18, KIF23, TMCO1, WFS1

Column: NIHMS74480-supplement-Supplementary_Dataset_2.xlsx-S1_Gene_signatures_List-Unnamed_303; NIHMS74480-supplement-Supplementary_Dataset_3.xlsx-S1_Gene_sets_full_List-Unnamed_303
Caption: lines and their corresponding parental tissues against 159 published cancer gene-sets (Fig. 3d and **Supplementary Datasets 2**)
Genes (10): BHLHE40, DNMT1, FRMD6, GEMIN6, HNRNPA2B1, PDZRN4, PYROXD2, REXO2, SEC24B, USP3

Column: NIHMS74480-supplement-Supplementary_Dataset_2.xlsx-S1_Gene_signatures_List-Unnamed_304; NIHMS74480-supplement-Supplementary_Dataset_3.xlsx-S1_Gene_sets_full_List-Unnamed_304
Caption: lines and their corresponding parental tissues against 159 published cancer gene-sets (Fig. 3d and **Supplementary Datasets 2**)
Genes (10): APOB, CPLX2, CYGB, DESI1, HDAC2, MDH1B, RPA3, SRPK1, TBX1, TPM4

Column: NIHMS74480-supplement-Supplementary_Dataset_2.xlsx-S1_Gene_signatures_List-Unnamed_305; NIHMS74480-supplement-Supplementary_Dataset_3.xlsx-S1_Gene_sets_full_List-Unnamed_305
Caption: lines and their corresponding parental tissues against 159 published cancer gene-sets (Fig. 3d and **Supplementary Datasets 2**)
Genes (9): ATP5F1B, CHD7, ENOSF1, FHIT, IMP4, MORF4L2, NADK, RANGAP1, RPA2

Column: NIHMS74480-supplement-Supplementary_Dataset_2.xlsx-S1_Gene_signatures_List-Unnamed_306; NIHMS74480-supplement-Supplementary_Dataset_3.xlsx-S1_Gene_sets_full_List-Unnamed_306
Caption: lines and their corresponding parental tissues against 159 published cancer gene-sets (Fig. 3d and **Supplementary Datasets 2**)
Genes (10): ANKRD27, ERRFI1, EXOSC7, GRWD1, IRF2BPL, LARP7, PGRMC2, TIMELESS, TMEM256, TRRAP

Column: NIHMS74480-supplement-Supplementary_Dataset_2.xlsx-S1_Gene_signatures_List-Unnamed_307; NIHMS74480-supplement-Supplementary_Dataset_3.xlsx-S1_Gene_sets_full_List-Unnamed_307
Caption: lines and their corresponding parental tissues against 159 published cancer gene-sets (Fig. 3d and **Supplementary Datasets 2**)
Genes (10): AGPS, CDKN2C, CFI, CHEK1, H2BC12, LRP5, PRC1, RAB11FIP5, RPS21, XCL1

Column: NIHMS74480-supplement-Supplementary_Dataset_2.xlsx-S1_Gene_signatures_List-Unnamed_308; NIHMS74480-supplement-Supplementary_Dataset_3.xlsx-S1_Gene_sets_full_List-Unnamed_308
Caption: lines and their corresponding parental tissues against 159 published cancer gene-sets (Fig. 3d and **Supplementary Datasets 2**)
Genes (9): ARFGAP3, BCAP31, CCDC88A, ESR1, FNTB, FOXQ1, RPL27A, ST13, ZFAND2A

Column: NIHMS74480-supplement-Supplementary_Dataset_2.xlsx-S1_Gene_signatures_List-Unnamed_309; NIHMS74480-supplement-Supplementary_Dataset_3.xlsx-S1_Gene_sets_full_List-Unnamed_309
Caption: lines and their corresponding parental tissues against 159 published cancer gene-sets (Fig. 3d and **Supplementary Datasets 2**)
Genes (10): ATOH8, AVEN, CDKN3, GARRE1, GINS2, MOBP, RPS8, THBS1, TNFAIP1, TPRG1L

Column: NIHMS74480-supplement-Supplementary_Dataset_2.xlsx-S1_Gene_signatures_List-Unnamed_310; NIHMS74480-supplement-Supplementary_Dataset_3.xlsx-S1_Gene_sets_full_List-Unnamed_310
Caption: lines and their corresponding parental tissues against 159 published cancer gene-sets (Fig. 3d and **Supplementary Datasets 2**)
Genes (10): ANGEL1, BUB1B, GORASP1, HELLS, LPP, SLC6A12, SNX1, TESK1, ZNF281, ZNF502

Column: NIHMS74480-supplement-Supplementary_Dataset_2.xlsx-S1_Gene_signatures_List-Unnamed_311; NIHMS74480-supplement-Supplementary_Dataset_3.xlsx-S1_Gene_sets_full_List-Unnamed_311
Caption: lines and their corresponding parental tissues against 159 published cancer gene-sets (Fig. 3d and **Supplementary Datasets 2**)
Genes (10): ACTL6A, ARHGAP5, HGFAC, HNRNPAB, HS6ST3, POLA1, REST, SLC25A3, TRIP12, TTC39C

Column: NIHMS74480-supplement-Supplementary_Dataset_2.xlsx-S1_Gene_signatures_List-Unnamed_312; NIHMS74480-supplement-Supplementary_Dataset_3.xlsx-S1_Gene_sets_full_List-Unnamed_312
Caption: lines and their corresponding parental tissues against 159 published cancer gene-sets (Fig. 3d and **Supplementary Datasets 2**)
Genes (10): DIRAS3, HSD11B2, MAGED1, NF2, PIR, PPA1, RIC8A, SERPINA5, SNRPD1, TMEM14A

Column: NIHMS74480-supplement-Supplementary_Dataset_2.xlsx-S1_Gene_signatures_List-Unnamed_313; NIHMS74480-supplement-Supplementary_Dataset_3.xlsx-S1_Gene_sets_full_List-Unnamed_313
Caption: lines and their corresponding parental tissues against 159 published cancer gene-sets (Fig. 3d and **Supplementary Datasets 2**)
Genes (10): AARS1, ACBD3, CCL5, CDR2, CLDN3, MT1F, NME4, PEBP4, PTPN12, RAB10

Column: NIHMS74480-supplement-Supplementary_Dataset_2.xlsx-S1_Gene_signatures_List-Unnamed_314; NIHMS74480-supplement-Supplementary_Dataset_3.xlsx-S1_Gene_sets_full_List-Unnamed_314
Caption: lines and their corresponding parental tissues against 159 published cancer gene-sets (Fig. 3d and **Supplementary Datasets 2**)
Genes (10): ADAMTS18, DCTPP1, F2R, IGFBP1, RAB34, RRM1, SAA4, TCEA1, TKFC, UBLCP1

Column: NIHMS74480-supplement-Supplementary_Dataset_2.xlsx-S1_Gene_signatures_List-Unnamed_315; NIHMS74480-supplement-Supplementary_Dataset_3.xlsx-S1_Gene_sets_full_List-Unnamed_315
Caption: lines and their corresponding parental tissues against 159 published cancer gene-sets (Fig. 3d and **Supplementary Datasets 2**)
Genes (10): ADH4, AURKB, BDNF, BRIX1, HEATR6, P2RY14, PKP2, RPL3, SELENOW, SLC50A1

Column: NIHMS74480-supplement-Supplementary_Dataset_2.xlsx-S1_Gene_signatures_List-Unnamed_316; NIHMS74480-supplement-Supplementary_Dataset_3.xlsx-S1_Gene_sets_full_List-Unnamed_316
Caption: lines and their corresponding parental tissues against 159 published cancer gene-sets (Fig. 3d and **Supplementary Datasets 2**)
Genes (10): ACBD3, BMI1, CLIC1, CXCL14, DTL, EEF1E1, GPR88, LIAT1, RAP1GAP, SNX8

Column: NIHMS74480-supplement-Supplementary_Dataset_2.xlsx-S1_Gene_signatures_List-Unnamed_317; NIHMS74480-supplement-Supplementary_Dataset_3.xlsx-S1_Gene_sets_full_List-Unnamed_317
Caption: lines and their corresponding parental tissues against 159 published cancer gene-sets (Fig. 3d and **Supplementary Datasets 2**)
Genes (10): ADPRS, CLSTN1, CNDP1, COQ3, CPSF1, E2F5, ITM2C, MFSD1, MSANTD4, NDUFA8

Column: NIHMS74480-supplement-Supplementary_Dataset_2.xlsx-S1_Gene_signatures_List-Unnamed_318; NIHMS74480-supplement-Supplementary_Dataset_3.xlsx-S1_Gene_sets_full_List-Unnamed_318
Caption: lines and their corresponding parental tissues against 159 published cancer gene-sets (Fig. 3d and **Supplementary Datasets 2**)
Genes (9): APEX1, FARS2, GGPS1, ISG20L2, MEF2D, PRDX4, SNX10, SREBF2, TNFRSF1A

Column: NIHMS74480-supplement-Supplementary_Dataset_2.xlsx-S1_Gene_signatures_List-Unnamed_319; NIHMS74480-supplement-Supplementary_Dataset_3.xlsx-S1_Gene_sets_full_List-Unnamed_319
Caption: lines and their corresponding parental tissues against 159 published cancer gene-sets (Fig. 3d and **Supplementary Datasets 2**)
Genes (10): CKLF, CMBL, FANK1, MSN, NDST1, NUDT5, PAFAH1B3, RAD23B, SUN1, USP48

Column: NIHMS74480-supplement-Supplementary_Dataset_2.xlsx-S1_Gene_signatures_List-Unnamed_320; NIHMS74480-supplement-Supplementary_Dataset_3.xlsx-S1_Gene_sets_full_List-Unnamed_320
Caption: lines and their corresponding parental tissues against 159 published cancer gene-sets (Fig. 3d and **Supplementary Datasets 2**)
Genes (10): AGPAT2, CKAP4, CPLX2, MPL, PEX19, RDH16, SELENON, SOAT2, SRSF2, WDR77

Column: NIHMS74480-supplement-Supplementary_Dataset_2.xlsx-S1_Gene_signatures_List-Unnamed_321; NIHMS74480-supplement-Supplementary_Dataset_3.xlsx-S1_Gene_sets_full_List-Unnamed_321
Caption: lines and their corresponding parental tissues against 159 published cancer gene-sets (Fig. 3d and **Supplementary Datasets 2**)
Genes (8): ACAD8, ATXN2, BCL2L13, KIFC2, NDUFB6, POLD1, SHMT1, UGGT2

Column: NIHMS74480-supplement-Supplementary_Dataset_2.xlsx-S1_Gene_signatures_List-Unnamed_322; NIHMS74480-supplement-Supplementary_Dataset_3.xlsx-S1_Gene_sets_full_List-Unnamed_322
Caption: lines and their corresponding parental tissues against 159 published cancer gene-sets (Fig. 3d and **Supplementary Datasets 2**)
Genes (10): ACADSB, DBI, GOLPH3L, HDAC11, HDAC2, MRPL11, NCR1, SCAMP3, TRAK2, ZNF395

Column: NIHMS74480-supplement-Supplementary_Dataset_2.xlsx-S1_Gene_signatures_List-Unnamed_323; NIHMS74480-supplement-Supplementary_Dataset_3.xlsx-S1_Gene_sets_full_List-Unnamed_323
Caption: lines and their corresponding parental tissues against 159 published cancer gene-sets (Fig. 3d and **Supplementary Datasets 2**)
Genes (9): APEX1, CAVIN3, EPHA4, MASP2, PNO1, SLC16A11, TNP1, TOP2A, VNN1

Column: NIHMS74480-supplement-Supplementary_Dataset_2.xlsx-S1_Gene_signatures_List-Unnamed_324; NIHMS74480-supplement-Supplementary_Dataset_3.xlsx-S1_Gene_sets_full_List-Unnamed_324
Caption: lines and their corresponding parental tissues against 159 published cancer gene-sets (Fig. 3d and **Supplementary Datasets 2**)
Genes (10): AATF, ADI1, COL3A1, KRTAP2-2, NOAZFP, PPP2R5A, SERPINH1, ST3GAL5, WASHC5, ZNF23

Column: NIHMS74480-supplement-Supplementary_Dataset_2.xlsx-S1_Gene_signatures_List-Unnamed_325; NIHMS74480-supplement-Supplementary_Dataset_3.xlsx-S1_Gene_sets_full_List-Unnamed_325
Caption: lines and their corresponding parental tissues against 159 published cancer gene-sets (Fig. 3d and **Supplementary Datasets 2**)
Genes (9): KDM5B, LTBP1, PCOLCE, PHETA1, PUS7, STOML2, UCK1, ZHX3, ZNF7

Column: NIHMS74480-supplement-Supplementary_Dataset_2.xlsx-S1_Gene_signatures_List-Unnamed_326; NIHMS74480-supplement-Supplementary_Dataset_3.xlsx-S1_Gene_sets_full_List-Unnamed_326
Caption: lines and their corresponding parental tissues against 159 published cancer gene-sets (Fig. 3d and **Supplementary Datasets 2**)
Genes (10): ADM, ARL8B, CCNB2, COL1A2, DTL, FMO3, MFN2, NMNAT3, SLC6A1, VTI1B
